Paper: PMC7641354
Gene lists read by software from the paper's tables and supplementary files (Rummagene). Names were converted to human gene symbols, whatever the organism studied; row order is not kept.

Column: pgen.1009090.s008.xlsx-Feuil1-S3_Table
Caption: with a total of 433 genes (FDR < 0.01, |βeQTL| > 0.2, Fig 2D, **S3 Table**)  List of the 433 genes regulated in trans by rs12553564.(XLSX)  Click here for additional data file
Genes (383): ACOT9 ADA2 ADAR ADPRS AGRN AIDA AIM2 ANKFY1 ANKRD1 ANKRD22 AP5B1 APOBEC3A APOBEC3B APOBEC3F APOBEC3G APOL1 APOL2 APOL3 APOL6 ARHGEF11 ATF3 ATP10A ATP13A1 AXL BAG1 BATF2 BCL2L13 BCL2L14 BLTP1 BLVRA BLZF1 BMPR2 BST2 BTN3A1 BTN3A3 C1GALT1 C4orf33 CALHM6 CALM1 CASP10 CASP7 CBR1 CCDC194 CCL13 CCL2 CCL7 CCL8 CCR1 CD2AP CD38 CD69 CDC40 CFB CGAS CHMP5 CHRNB1 CIMAP1B CKAP4 CLDN23 CLEC4F CMPK2 CMTR1 CNDP2 CNP CPEB2 CPVL CR1L CSRNP1 CXCL10 CXCL11 CYP3A5 CYREN DAB2 DAPP1 DBF4B DDX60 DDX60L DEFB1 DGAT2 DGLUCY DHX58 DNPEP DRAP1 DTX3L DYNLT1 EIF2AK2 EIF4E3 EPHB2 EPSTI1 ERAP2 ETV7 EXOC3L1 EXOSC9 FAM111A FAM8A1 FANCA FAP FBXO39 FBXO6 FCAR FEZ1 FFAR2 FGD2 FGL2 FLT1 FMR1 FYTTD1 GANC GBP1 GBP2 GBP3 GBP4 GBP5 GCH1 GCNT2 GIMAP2 GIMAP4 GMPR GNB4 GSDMD GTF2B GTPBP1 GTPBP2 H1-0 HACD4 HAPLN3 HBEGF HDX HEATR5B HELZ2 HERC5 HERC6 HES4 HESX1 HEXD HEY1 HLA-C HNMT HSH2D HSPA1A HSPA1B HSPB1 IDO1 IFI16 IFI27 IFI35 IFI44 IFI44L IFI6 IFIH1 IFIT1 IFIT2 IFIT3 IFIT5 IFITM1 IFITM2 IFITM3 IFNB1 IFT57 IFT74 IL15 IL15RA IL1R2 IL1RN IL27 IL4I1 INAFM2 IRF1 IRF2 IRF7 IRF9 ISG15 ISG20 ITIH4 JAK2 JAZF1 JUP KAT2B KIAA0040 KPTN LAP3 LGALS3BP LGALS9 LMNB1 LMO2 LY6E LYSMD2 MASTL MCEMP1 MED25 MEFV MFN1 MICB MIIP MLKL MNDA MOV10 MRPL17 MSR1 MT2A MVB12A MVB12B MX1 MX2 MYD88 NADK NAGK NAPA NBN NCF1 NCOA7 NDUFA9 NDUFC1 NEURL3 NEXN NLRC5 NMI NOD1 NOD2 NT5C2 NT5C3A NUB1 NUP160 OAS1 OAS2 OAS3 OASL OGFR OPTN OTOF PABIR3 PANX1 PARP10 PARP11 PARP12 PARP14 PARP15 PARP4 PARP9 PCGF5 PHF11 PI4K2B PLSCR1 PML PNPT1 PPM1K PRF1 PRKCE PSMB10 PSMB8 PSMB9 PSME2 PTPA PXK RABGAP1L RAD9A RASGRP3 RASSF2 RBCK1 RBM43 REC8 RERE RGL1 RICTOR RIGI RIN2 RIPK1 RNASE2 RNF138 RNF19B RNF213 RPS6KA1 RRBP1 RSAD2 RTCB RTP4 RUBCN RUMY1 RUMY2 RUMY4 SAMD4A SAMD9 SAMD9L SAMHD1 SAT1 SCARB2 SCLT1 SECTM1 SERPING1 SFT2D2 SHFL SIGLEC1 SLC18B1 SLC25A28 SLC38A5 SLC8A2 SLFN12 SLFN5 SMCHD1 SMPDL3A SMTNL1 SNX2 SNX20 SOWAHC SP100 SP110 SP140 SP140L SPATS2L SRGAP2B SSB SSTR2 STAT1 STAT2 STIMATE STOM STX17 SYTL3 TAGAP TAP1 TAP2 TASL TCF4 TDRD7 TENT5A TGFBR2 THEMIS2 TIA1 TICAM2 TLDC2 TLR7 TMEM140 TMEM219 TMEM229B TMEM268 TMEM54 TMEM62 TMEM63A TNFSF10 TNFSF13B TNFSF18 TNK2 TOR1B TRAFD1 TRANK1 TREX1 TRIB3 TRIM14 TRIM21 TRIM22 TRIM25 TRIM26 TRIM34 TRIM5 TRIM56 TRIM69 TTC21A TTC38 TTC39A TTC7B TYMP UBA7 UBE2L6 UNC93B1 USP18 USP25 USPL1 VAV2 VCAN WARS1 XAF1 XRN1 YEATS2 ZBP1 ZC3HAV1 ZCCHC2 ZNF496 ZNF684 ZNG1A ZNG1B ZNG1C ZNG1E ZNG1F

Column: pgen.1009090.s008.xlsx-Feuil1-Unnamed_1
Caption: with a total of 433 genes (FDR < 0.01, |βeQTL| > 0.2, Fig 2D, **S3 Table**)  List of the 433 genes regulated in trans by rs12553564.(XLSX)  Click here for additional data file
Genes (384): ACOT9 ADA2 ADAR ADPRS AGRN AIDA AIM2 ANKFY1 ANKRD1 ANKRD22 AP5B1 APOBEC3A APOBEC3B APOBEC3F APOBEC3G APOL1 APOL2 APOL3 APOL6 ARHGEF11 ATF3 ATP10A ATP13A1 AXL BAG1 BATF2 BCL2L13 BCL2L14 BLTP1 BLVRA BLZF1 BMPR2 BST2 BTN3A1 BTN3A3 C1GALT1 C4orf33 CALHM6 CALM1 CASP10 CASP7 CBR1 CCL13 CCL2 CCL7 CCL8 CCR1 CD2AP CD38 CD69 CDC40 CFB CGAS CHMP5 CHRNB1 CIMAP1B CKAP4 CLDN23 CLEC4F CMPK2 CMTR1 CNDP2 CNP CPEB2 CPVL CR1L CSRNP1 CXCL10 CXCL11 CYP3A5 CYREN DAB2 DAPP1 DBF4B DDX60 DDX60L DEFB1 DGAT2 DGLUCY DHX58 DNPEP DRAP1 DTX3L DYNLT1 EIF2AK2 EIF4E3 EPHB2 EPSTI1 ERAP2 ETV7 EXOC3L1 EXOSC9 FAM111A FAM8A1 FANCA FAP FBXO39 FBXO6 FCAR FEZ1 FFAR2 FGD2 FGL2 FLT1 FMR1 FYTTD1 GANC GBP1 GBP2 GBP3 GBP4 GBP5 GCH1 GCNT2 GIMAP2 GIMAP4 GMPR GNB4 GSDMD GTF2B GTPBP1 GTPBP2 H1-0 H2AC18 H2AC19 HACD4 HAPLN3 HBEGF HDX HEATR5B HELZ2 HERC5 HERC6 HES4 HESX1 HEXD HEY1 HLA-C HNMT HSH2D HSPA1A HSPA1B HSPB1 IDO1 IFI16 IFI27 IFI35 IFI44 IFI44L IFI6 IFIH1 IFIT1 IFIT2 IFIT3 IFIT5 IFITM1 IFITM2 IFITM3 IFNB1 IFT57 IFT74 IL15 IL15RA IL1R2 IL1RN IL27 IL4I1 IRF1 IRF2 IRF7 IRF9 ISG15 ISG20 ITIH4 JAK2 JAZF1 JUP KAT2B KIAA0040 KPTN LAP3 LGALS3BP LGALS9 LMNB1 LMO2 LY6E LYSMD2 MASTL MCEMP1 MED25 MEFV MFN1 MICB MIIP MLKL MNDA MOV10 MRPL17 MSR1 MT2A MVB12A MVB12B MX1 MX2 MYD88 NADK NAGK NAPA NBN NCF1 NCOA7 NDUFA9 NDUFC1 NEURL3 NEXN NLRC5 NMI NOD1 NOD2 NT5C2 NT5C3A NUB1 NUP160 OAS1 OAS2 OAS3 OASL OGFR OPTN OTOF PABIR3 PANX1 PARP10 PARP11 PARP12 PARP14 PARP15 PARP4 PARP9 PCGF5 PHF11 PI4K2B PLSCR1 PML PNPT1 PPM1K PRF1 PRKCE PSMB10 PSMB8 PSMB9 PSME2 PTPA PXK RABGAP1L RAD9A RASGRP3 RASSF2 RBCK1 RBM43 REC8 RERE RGL1 RICTOR RIGI RIN2 RIPK1 RNASE2 RNF138 RNF19B RNF213 RPS6KA1 RRBP1 RSAD2 RTCB RTP4 RUBCN RUMY1 RUMY2 RUMY4 SAMD4A SAMD9 SAMD9L SAMHD1 SAT1 SCARB2 SCLT1 SCO2 SECTM1 SERPING1 SFT2D2 SHFL SIGLEC1 SLC18B1 SLC25A28 SLC38A5 SLC8A2 SLFN12 SLFN5 SMCHD1 SMPDL3A SMTNL1 SNX2 SNX20 SOWAHC SP100 SP110 SP140 SP140L SPATS2L SRGAP2 SRGAP2B SSB SSTR2 STAT1 STAT2 STIMATE STOM STX17 SYTL3 TAGAP TAP1 TAP2 TASL TCF4 TDRD7 TENT5A TGFBR2 THEMIS2 TIA1 TICAM2 TLDC2 TLR7 TMEM140 TMEM219 TMEM229B TMEM268 TMEM54 TMEM62 TMEM63A TNFSF10 TNFSF13B TNFSF18 TNK2 TOR1B TRAFD1 TRANK1 TREX1 TRIB3 TRIM14 TRIM21 TRIM22 TRIM25 TRIM26 TRIM34 TRIM5 TRIM56 TRIM69 TTC21A TTC38 TTC39A TTC7B TYMP UBA7 UBE2L6 UNC93B1 USP18 USP25 USPL1 VAV2 VCAN WARS1 XAF1 XRN1 YEATS2 ZBP1 ZC3HAV1 ZCCHC2 ZNF496 ZNF684 ZNG1A ZNG1B ZNG1E ZNG1F
